Paper: PMC8109082
Source: Rummagene, which extracts columns of genes from supplementary tables. Genes are given as human symbols even where the study used another organism, and not in the table's order.

Column: aging-13-202901-s004.xls-Table_S3_PPI网络构建_csv-Supplementary_Table_3_PPI_analysis_of_DEGs_by_STRING
Caption: co-expressed genes in COMMD7-related DEGs was constructed by STRING, with a threshold of 0.4 (**Supplementary Table 3**)
Genes (125): MYT1L, ADIPOQ, COL1A2, XPNPEP2, SMOC2, PABPC4L, FGF13, IRX1, LAMA4, COL1A1, TDRD9, NKX2-3, CD207, NKX3-2, PTGIS, COL4A2, FGFR2, EDNRA, COL3A1, GABRR3, GABRE, C6, MUC16, GLI2, SIM1, DUSP21, HOXB5, ANXA8, FRZB, PRDM16, PGBD5, MOGAT1, F12, SCN2A, TENM2, CDH11, LAMC3, SPARCL1, IBSP, ASS1, TEAD1, TMEM47, SEMA6D, HOXB6, RD3, POU4F1, BMP3, COL4A1, TBX18, RTL1, PTPRQ, NGB, SIX1, GJB2, VSNL1, KCNQ3, EGFR, FBLN1, NT5E, CXCL14, TARM1, APLN, FOXF2, TFF2, MYF6, TDRD1, PRRX1, EPHA3, GABRD, POSTN, ASPG, SOSTDC1, MDGA2, CRH, CHAT, MYBPH, ADCY2, FABP4, FOXF1, RUNX1T1, KRT19, HOXA13, TREM2, GFRA1, FGF23, SLIT3, EFEMP1, CYGB, VGLL3, MGP, HOXD9, HOXD8, PRMT8, HBZ, ID4, ROBO1, TDRD5, RORB, SIX3, CCL19, TWIST1, MSLN, NTRK3, PCOLCE2, WLS, YAP1, EDN3, CCDC3, SLC51B, SPINK2, SNAI2, PCDH18, TMEM273, NRP2, CD1B, COL6A3, WNT7B, COLEC12, PDPN, IGF2, ROS1, LEP, TMEM100, ANO1, CCND1

Column: aging-13-202901-s004.xls-Table_S3_PPI网络构建_csv-Unnamed_1
Caption: co-expressed genes in COMMD7-related DEGs was constructed by STRING, with a threshold of 0.4 (**Supplementary Table 3**)
Genes (114): COL1A1, CRH, PDZRN3, ENPEP, IRF6, ROS1, PALMD, TNN, WNT7B, VSTM4, GFRA1, HBZ, FBLN1, IMPG1, NTRK3, SNAI2, PCDH15, TBX18, PCDH18, FOXF1, COL3A1, SEMA6D, POSTN, HOXD9, EPHA3, CLEC4D, FGF23, PLCXD3, MSLN, EGFR, NAV3, CYGB, F9, CCL19, OXGR1, BMP3, DCLK1, HOXA11, SLIT3, OR10H5, COL4A1, GFRA3, LBP, MYF6, COL6A3, MAP7D2, UNCX, IGF2, TLE6, PRDM16, NT5E, SPMAP2, GLI2, COL4A2, SIX4, GABRE, EDNRA, CHAT, NGB, MEGF10, FGF13, ADCY2, PDPN, LY6K, HOXB5, TWIST1, KRT19, FOXF2, HOXB8, CDH11, TDRD1, DCSTAMP, GABRD, MAB21L4, PRRX1, PCOLCE2, FABP4, NRP1, ASS1, LAMA4, IRX1, SIX1, ADIPOQ, SIX3, MGP, NTS, CUX2, LMX1B, LRRC38, VGLL3, HOXA13, XPNPEP2, GRK1, MRGPRF, TDRD9, AZGP1, MXRA5, EEF1A2, GJB2, COL1A2, CCND1, EDN3, TEAD1, FRZB, CD1B, F12, SMOC2, IBSP, LEP, BEND7, ANO1, RASL12, SLC10A2, SCN2A
